Paper: PMC12770607
Gene lists read by software from the paper's tables and supplementary files (Rummagene). Names were converted to human gene symbols, whatever the organism studied; row order is not kept.

Column: 41598_2025_29846_MOESM2_ESM.xlsx-target-Gene
Genes (139): EDN1, PPP6R1, GMFB, WASL, CAPRIN2, BRWD1, EGLN3, BTF3L4, SMOC1, CEP170, MIER3, ENPP4, ZFYVE26, ZNF606, NAA50, ZNF644, HPRT1, EOGT, FBXO28, KLHL15, NRBF2, MID1IP1, JMY, CDADC1, LDLR, BTBD3, SIK1, DYNC1LI2, MAPRE3, HABP4, SLC12A7, PPP6R3, SNX5, MBNL1, ZNF107, CHIC1, MAF, ZNF800, ACSL4, SALL3, ZBTB4, PTPRG, CBY1, ZMAT3, CUL3, BTG1, KIF13A, RO60, RPS6KA5, RBM20, TRIM37, USP32, CLCN3, SAMD8, PPP1R15B, TRPC3, CNOT4, MOB1B, TNRC6A, UBN2, ARHGAP12, RAB14, GDE1, SERINC3, STARD13, LMLN, VPS37B, RLIM, ALDH1A2, CEP55, DICER1, DEPDC1, CCDC137, MAPK1, CLIP1, PXK, STX6, ACBD5, LIPA, IER3IP1, CDK19, CAMSAP2, HADHB, PAFAH1B2, ATP6V1B2, SPART, COX10, ACVR1, FZD6, KIAA1191, MB21D2, UBE2D2, RACGAP1, PRKAA1, PHF12, VPS37A, JARID2, PIGA, PDZD11, MSMO1, LCLAT1, ARHGAP1, MAP3K9, TGFBR2, NIPA1, RAB34, PTPN4, USP13, PAPOLG, IRF1, RRAGD, UBR7, DLG5, SECISBP2L, GRB10, BLCAP, RFX7, MMGT1, ZNF711, MCC, RORA, RAP2C, MBNL3, ELL2, PRUNE2, NUS1, GRPEL2, ARHGEF26, ACTG1, SOX4, ZBTB18, GIGYF2, DPYSL2, CFL2, ZFYVE9, ENPP5, KCTD10, ESR1, HBP1
